Gene lists read by software from the paper's tables and supplementary files (Rummagene). Names were converted to human gene symbols, whatever the organism studied; row order is not kept.

Genes (566): ELF4 KLF6 EGR2 BACH1 ZSCAN4 SOHLH2 LHX9 GLIS1 MNT MEIS3 PROX1 ZNF8 TFAP4 MSX2 TBX3 HNF4A JUNB PAX3 TFAP2A VEZF1 SMAD2 GLI3 HOXA1 TBR1 MYOG MGA ZNF701 ZNF85 SP9 ZNF189 FOXP3 RREB1 NFE2 ZNF324 CREB3 RXRG ZNF93 ZNF652 MZF1 ZBTB32 PPARD ZBTB7C REST ONECUT2 ZNF449 RELA GATA2 STAT1 DRGX LHX2 ZKSCAN3 BCL6B PITX1 THAP1 HOXA10 MEOX2 RARG BNC2 FOXP1 KLF12 LMX1A TFDP1 NR4A2 GATA6 ZNF574 ZNF76 E2F1 HOXB2 EVX2 YY2 PKNOX1 MSC PKNOX2 HOXD12 SMAD3 GRHL2 DMRTA1 NR3C1 ARGFX DMRTA2 MAFF FOXF2 MAFK DMRTC2 NFIA NKX2-4 PAX4 POU6F1 ESRRA ZNF211 ZBTB33 RFX5 NHLH1 E2F8 NOTO MLX HOXA9 BARHL1 HOXC12 TFAP2B SPDEF SPIC FOXO4 DMRT3 RFX2 CTCFL CREB3L1 KLF7 E2F3 HOXB5 ZNF143 TBX1 SP3 ATF7 NR4A1 CREB1 DUX4 GSC PLAG1 ZNF707 TP53 HOXB9 XBP1 SOX18 SNAI2 SOX9 ARNT2 SREBF1 MEF2B SHOX IRF9 HEY2 ZKSCAN5 ETV2 THRB ZNF341 GATA1 ZNF274 RARB PAX2 BHLHE23 HOXC13 TP63 ZNF692 MSANTD3 ZNF418 ZFP14 TGIF2LX NR1D2 ZBTB7A PPARG HSF1 MAX SRF SP5 HOXC8 NEUROG2 HOXD9 BACH2 NFKB1 ELK4 ELK3 BARX1 EGR4 MYOD1 CDX4 TCF21 ZNF680 RAX2 HIF1A MYF6 HOXD4 TFAP2C SCRT1 FOXH1 TWIST1 HOXC10 ZBTB26 HNF1A POU6F2 MAZ EN2 HOXB7 ZNF740 FOSL1 TCF7 SIX2 ZIC5 GSC2 FOXI1 EGR3 ESX1 HAND2 NKX2-5 BARHL2 ZNF528 BHLHE40 OVOL2 TFEB CEBPB FOXA3 SP8 RFX7 IKZF1 TCF4 ZBED1 PDX1 GFI1 ESRRB ESR1 ZNF669 PBX3 NFYA NR3C2 HOXD11 MSX1 POU1F1 DLX6 ZNF417 NKX2-3 DPRX TFAP2E CLOCK ZNF708 ZNF282 ZNF784 ETV3 IRF4 POU5F1 ZNF257 STAT3 TEAD4 MLXIPL HNF4G LHX6 NFIC VENTX TBX2 MEIS2 NR1D1 TEAD1 NFATC4 MEIS1 GATA4 HOXB8 REL HSF2 BHLHE41 GSX1 ZNF331 SOX14 SRY JUND ZNF320 ZNF768 RORA CUX1 SP1 ZNF136 PAX9 VAX2 NR1I2 ZNF317 POU3F4 MNX1 KLF14 KLF2 HES5 ZNF16 ZNF530 ELF2 FOXO6 NKX2-2 CTCF FIGLA SOX4 SATB1 LHX5 RFX3 ZBED2 POU4F1 SREBF2 JDP2 BATF3 EVX1 TBX15 RUNX3 MEOX1 POU2F1 RORB KLF9 EOMES ZNF214 SOX12 LBX1 EHF ZBTB14 OVOL1 TGIF1 TFEC GSX2 ZNF382 NEUROG1 USF2 MYBL2 FOSL2 HOXB4 NR2F1 ETV4 NFYC ISX HOXC9 CUX2 SNAI3 PRRX2 NFATC3 ZNF667 TEAD2 TEF ZBTB18 GCM1 USF1 BATF HOXC4 ZNF610 MYF5 HINFP MEF2D MAF NR5A1 SIX1 NR6A1 PBX1 HOXA6 MYCN NR2F6 GCM2 OTX2 FOXN3 TCF7L1 SOX8 ETV6 IRF7 ETS2 PRRX1 RHOXF1 TRPS1 PITX3 GLIS3 LBX2 E2F7 PBX2 ATF3 TBX18 KLF4 OSR2 EN1 IRF8 ZEB1 PAX5 MAFA IRF3 NFIX RXRB NR1I3 MYBL1 OTX1 POU2F2 HESX1 HOXD3 SOX10 ETS1 ZNF454 ZIC4 FOS NFIB NKX6-3 ZBTB12 OLIG3 E2F4 ATF4 HES2 TCFL5 NFIL3 TCF7L2 SOX2 NFKB2 TBX21 KLF13 NR2C2 MIXL1 BSX LIN54 ETV5 ZNF582 MITF MYB BARX2 ZFP42 RELB FOXA1 TBX5 HES7 DLX1 ZNF549 JUN ZFP57 SOX13 CEBPA ATOH7 NHLH2 FOXA2 TBX4 CREB3L4 OSR1 HOXB6 EMX2 ZBTB7B OLIG2 ELK1 ZBTB6 HES1 RORC KLF3 PAX6 FOXD1 NEUROD1 HOXC11 ATF6 EBF1 TBX19 ZNF416 TCF3 ZNF148 ZIC1 HSF4 BCL6 TFCP2 GLIS2 HIC2 GBX1 TBXT GMEB2 HLF BHLHE22 MXI1 TFE3 HOXA4 PITX2 EBF3 FOXK2 ZNF24 THRA TCF12 VSX1 TP73 NFYB PLAGL2 SNAI1 NKX2-8 RFX4 ELF1 INSM1 FLI1 FEV ZNF684 FOXK1 FOXP2 SP2 HES6 KLF1 MTF1 SPIB DUXA ZNF75D ALX3 BHLHA15 KLF11 TLX2 PROP1 HEY1 ZNF263 RUNX2 RBPJ E2F6 FOXL1 NKX6-2 ATF2 POU5F1B PHOX2A TGIF2 VAX1 SCRT2 CEBPD HMBOX1 ZSCAN29 KLF17 ZNF816 RFX1 HOXA5 PATZ1 TBP HOXD8 HOXA7 ZNF140 IRF2 RAX CEBPG HNF1B ASCL1 ISL2 UNCX ELF3 CREM SOX21 FOXG1 ETV7 NR2F2 KLF15 ZNF682 ZNF675 GBX2 GRHL1 GABPA EGR1 VSX2 ZSCAN31 ESR2 LMX1B KLF10 MYC PAX1 IRF6 ETV1 TEAD3 E2F2 TBX20 IRF5 ZKSCAN1 SMAD5 HOXB3 GATA5 NRL ZNF343 CDX1 RARA ERF HOXA2 NR2C1 ZNF410 DBP KLF16 PRDM1 FOXD2 ZNF281 OLIG1 HOXD10 SOX15 FERD3L TGIF2LY NKX6-1 POU4F2 KLF5 EMX1 CEBPE SP4
Column: mmc2.xlsx-Supplementary_Table_TF_Binding-TF_Name

Paper: PMC12642126
